Source: Rummagene, which extracts columns of genes from supplementary tables. Genes are given as human symbols even where the study used another organism, and not in the table's order.

Genes (79): AIMP1, APLNR, BDNF, C5, C5AR1, CCL1, CCL11, CCL13, CCL15, CCL16, CCL17, CCL18, CCL19, CCL2, CCL3, CCL4, CCL5, CCL7, CCL8, CCR1, CCR10, CCR2, CCR3, CCR4, CCR5, CCR6, CCR7, CCR8, CCRL2, CKLF, CMKLR1, CMTM1, CMTM2, CMTM3, CMTM4, CSF3, CX3CL1, CX3CR1, CXCL1, CXCL10, CXCL11, CXCL12, CXCL13, CXCL2, CXCL3, CXCL5, CXCL6, CXCL8, CXCL9, CXCR3, CXCR4, CXCR5, CXCR6, CYFIP2, GDF5, GPR31, HCAR1, HIF1A, IL13, IL16, IL18, IL1A, IL4, LTB4R, MMP2, MMP7, MYD88, NFKB1, SDF2, SLIT2, TLR2, TLR4, TNF, TNFRSF1A, TNFSF14, TREM1, VHL, XCL1, XCR1
Column: pone.0056946.s001.docx-0-Gene
Caption: 1 gene downregulated ≥2-fold in choriodecidua in the TL compared to the TNL group (**Table S1**)  Inflammatory genes differentially expressed in choriodecidua with labour. Term labour (TL), idiopathic preterm labour (PTL) and infection associated preterm labour (PTLI). Data were normalised for the expression of RPL13a and presented as fold change from expression levels in choriodecidua from term pregnancies in the absence of labour (TNL). U = upregulated in labour, but not expressed in TNL, D = downregulated in labour, but not expressed in TNL, − = not expressed. (DOCX)  Click here for additional data file

Paper: PMC3579936
